Paper: PMC9552537
Gene lists read by software from the paper's tables and supplementary files (Rummagene). Names were converted to human gene symbols, whatever the organism studied; row order is not kept.

Column: DataSheet_1.xlsx-Table_3-Supplementary_Table_3_Ongoing_clinical_trials_in_neuroblastoma_data_retrieved_from_clinicaltrials_gov_December_2021
Caption: 11q status of these in vitro models were verified via PCR (primers provided in **Supplementary Table 1**)  Click here for additional data file
Genes (13): KDR, PDGFRB, MDM2, WEE1, AURKA, SMO, MAP2K7, ABL1, BRAF, ALK, HDAC9, CHEK1, EGFR
